Paper: PMC11059271
Gene lists read by software from the paper's tables and supplementary files (Rummagene). Names were converted to human gene symbols, whatever the organism studied; row order is not kept.

Column: 12276_2024_1204_MOESM1_ESM.xlsx-Supplementary_Table_2-Supplementary_Table_2_Gene_markers_used_for_cell_type_annotations
Genes (188): ACSS3 ADAMTS6 ADGRD2 AK5 AKAP6 ALDH1A2 ALG13 ANK2 ANKRD30BL APBB2 ARAP2 ARHGAP21 ARHGAP26 ARHGEF28 ASIC2 ATRNL1 ATXN1 BMPR1B CACNA1A CACNA2D3 CADM1 CAMK1D CASK CCDC88A CDH18 CECR2 CHD7 CHL1 CHRM3 CLSTN2 CNTN1 CNTN4 CNTN5 CNTNAP2 COBL COL1A1 COL25A1 COL4A5 COL4A6 CPLX1 CSMD1 CSMD3 CTNND2 DACH1 DCX DMD DNM3 DOCK9 DPYSL3 DTNA DUOX1 ELMO1 ELN ELP4 ENOX1 EPB41L2 EPHA3 ERC2 FGF12 FGFR3 FRMD4B FRMD5 FRMPD4 FUT9 GAD2 GALNT17 GAS7 GNAS GPC5 GPC6 GRIA1 GRIA3 GRIA4 GRIK3 GRIN2A GRIN2B GRM5 GRM7 IMMP2L IQCJ-SCHIP1 JAZF1 KAZN KCNH1 KCNH7 KCNT1 KCTD16 KHDRBS2 KHDRBS3 KIAA0319L KIF13A KIRREL3 KSR2 LARGE1 LCNL1 LDB2 LHFPL6 LIMCH1 LMNTD1 LRMDA LRRTM4 MAGI1 MAML3 MAN2A1 MAP7 MEIS2 MLLT3 MYO1B MYO3A MYT1L NALF1 NCAM2 NDST4 NELL1 NFIA NKAIN2 NMNAT3 NOVA1 NPAS3 NRXN3 NTM NTRK2 OPCML OSBPL1A PCBP3 PCDH9 PCLO PDLIM5 PDZD2 PHACTR3 PIK3R3 PKP4 PLCB4 PLCH1 PPFIBP1 PPP2R2B PRDM16 PRKCB PTGDS PTPRG QKI RAB8B RAPGEF5 RASAL2 RASGRF2 RASSF8 RGS7 RIMS1 RIMS2 ROBO2 ROR1 RORA RPS6KA2 RXRA RYR2 SCD5 SEZ6L SIPA1L3 SLC24A2 SLC44A1 SLCO3A1 SNED1 SNTG1 SORBS1 SOX6 SPARCL1 SPOCK3 STK33 STXBP5L SYNE1 TAFA2 TBC1D16 TENM1 TENM2 THRB THSD7A TMEM132B TOX3 TRPM3 TRPS1 TSPAN18 TTLL7 XKR6 ZBTB20 ZEB1 ZHX2 ZNF521 ZNF804A ZSWIM6

Column: 12276_2024_1204_MOESM1_ESM.xlsx-Supplementary_Table_3-Unnamed_7
Genes (173): ABCC5 ADAMTS17 AGK ALKBH5 ANKRD16 ANO1 ARHGAP21 ARID2 ATG14 BAIAP3 BCLAF1 C10orf71 CCDC150 CCDC178 CCDC186 CD8B2 CDH4 CEL CHIC2 CHRNA2 CHST6 CLEC19A COL4A2 CORIN CREB3L3 CROT CTAGE1 CTNND2 CYP4F3 DACH2 DCAF15 DHRS7C DLGAP1 DLGAP5 DNAH9 DOP1B DSCAM DYNC1H1 EIF4B ELFN2 EXOC8 EYA2 FAM53C FBN3 FLG FOXO6 FRMPD4 GABRG2 GALR2 GHRHR GTPBP3 H1-3 HIF1AN HIP1 HIVEP3 HLA-B HRG HSPA2 HSPA6 HSPG2 HUWE1 IGSF3 IL1RAP JADE3 JTB KAT8 KCNC1 KCNQ1 KDM4E KDM6B KIAA1217 KIAA1549 KLF17 KMT5A KRT3 KRTAP1-1 KRTAP10-2 KRTAP5-9 KRTAP9-8 LCP1 LINGO1 LIPM LRP1 LRRK2 LRTM3 LSS MAK MAML1 MAN1B1 MAPKBP1 MDC1 MED8 MIGA1 MLH3 MMP25 MMRN2 MPDZ MPPED2 MUC4 MUC5AC MYH1 MYO18A MYO6 NAV2 NDUFS6 NIPSNAP2 NLRP2 NOVA2 NT5C NUDCD2 NUMA1 NUP210L OPRD1 OR2D3 OR4N2 OR5H14 PCDHA1 PCDHB2 PDE4DIP PDZD8 PIK3C3 PKD1L3 PLEKHA6 PNMA5 POTEE PRSS58 QRICH2 QTRT1 RDH10 REG3A RFC1 RHPN2 RIC8A ROBO1 ROR2 SCARA5 SFMBT1 SGSM1 SIPA1L1 SLAMF1 SLC22A16 SLC35A1 SNPH SORT1 SSTR1 SYNJ2 SYT10 TAS2R30 TBC1D10A TBC1D15 TLE1 TLR6 TLX1 TMEM128 TMEM200C TMEM209 TRIM67 TRIO TRPM7 TYRO3 UBQLN3 UFL1 UNC13C WDCP WNK1 WNT16 WNT2 ZFP82 ZNF253 ZNF257 ZNF28 ZNF280B ZSWIM5

Column: 12276_2024_1204_MOESM1_ESM.xlsx-Supplementary_Table_7-Unnamed_1
Genes (102): ADCYAP1 ADRA2A AKAP1 AKAP9 ANKRD6 AQP6 BAZ2B BCLAF1 BMI1 BTG1 CALB2 CCR10 CHRDL2 CHRNA3 CLCN3 CMKLR2 CRYAB CXCL12 DBI FABP7 FGFR3 FOXE1 FOXG1 FZD1 GABRB1 HNRNPA0 IGF2 ING1 ING3 IRS2 JAG1 JMJD1C KCNA5 KDM4A KISS1 LRP8 MBIP MEIS2 MSTN NEUROD4 NFIB NHLH1 NHLH2 NOVA1 NR1D2 NR2E1 NRG2 NTS OLFML2B PAX6 PCSK2 PDGFD PENK PIK3R3 PKIA PLCB4 PLCH1 PLCL2 PNN POLR2K PPM1A PSIP1 QRFPR RASA1 RASL11B RBL2 RELN RGS16 RXRA SATB1 SCG2 SCGN SERPINF1 SH3BP5 SLC22A5 SLIT1 SMAD1 SMARCA2 SOCS2 SOX11 SOX2 SOX4 SSBP2 TARDBP TCF4 TCF7L2 TERF2IP THRA TIA1 TOX TOX3 TRIM24 TTF1 WNT11 WNT4 ZBTB20 ZBTB24 ZHX2 ZMYM4 ZNF133 ZNF177 ZNF91

Column: 12276_2024_1204_MOESM1_ESM.xlsx-Supplementary_Table_8-Supplementary_Table_8_Marker_of_Neural_progenitor_cells
Genes (5): NEUROD1 PAX6 SOX10 SOX2 SYP

Column: 12276_2024_1204_MOESM1_ESM.xlsx-Supplementary_Table_10-Unnamed_1
Genes (50): ADAM22 ALDH1A2 ANK2 ARHGAP24 ARHGAP26 ATXN1 BMPR1B CAMK1D CASK CDH10 CDKL5 CECR2 CHL1 CNTN1 CNTN3 CRB1 CTNNA1 CTNND2 DNM3 DPF3 DPYSL3 EPB41L3 EPHA6 FAT3 FRMD5 MAGI1 MEIS2 NFIA NTM NTRK2 PARD3 PARD3B PAX6 PCDH9 PDLIM5 PPFIA2 PTPRG RORA SORBS1 SOX6 STK3 TENM2 THRB TNR ZEB1 ZFHX3 ZHX2 ZNF423 ZNF521 ZSWIM6

Column: 12276_2024_1204_MOESM1_ESM.xlsx-Supplementary_Table_11-Supplementary_Table_11_List_of_single-cell_DEGs_among_neuron_radial_glia_and_tumor_clusters
Genes (13): ADAMTS6 ARHGEF28 CLSTN2 COL25A1 DPYD EPHA3 FRMD4B LAMA2 MAML3 MYO1B NDST4 PIK3R3 ROR1

Column: 12276_2024_1204_MOESM1_ESM.xlsx-Supplementary_Table_11-Unnamed_1
Genes (46): ADGRL2 AK5 ANKRD30BL ARPP21 CAMK2A CDH12 CDH18 CDH9 CHD5 CHRM3 CNTN4 ERC2 FGF12 GABRB2 GALNTL6 GRIA1 GRM7 HCN1 IQCJ-SCHIP1 KAZN KCNH1 KCNQ5 KCTD16 KHDRBS2 LDB2 LRRTM4 MEF2C MYT1L NEK10 NKAIN2 PDZD2 R3HDM1 RAPGEF4 RASGRF2 RGS7 RIMS1 ROBO2 RYR2 SCN1A SLC44A5 SLC4A10 SORBS2 ST6GALNAC5 STXBP5L WASF1 ZNF385B

Column: 12276_2024_1204_MOESM1_ESM.xlsx-Supplementary_Table_11-Unnamed_2
Genes (39): ADGRV1 AHCYL1 ARHGAP31 ATP13A4 ATP1A2 BCL6 CD38 DAAM2 DCLK2 DNAH7 DPP10 DST EFEMP1 ETNPPL FAM107A FBXL7 GLUL GRAMD2B ID4 ITPKB KCNN3 LIFR LPP MERTK MYO10 NCKAP5 NHSL1 NPL OSBPL11 PLPP3 PPP2R2B RANBP3L SASH1 SLC1A3 SLC4A4 SLC7A11 SPARCL1 TNIK TPD52L1

Column: 12276_2024_1204_MOESM1_ESM.xlsx-Supplementary_Table_11-Unnamed_4
Genes (23): ADAM19 CACNA1D CACNA1E CCSER1 CHSY3 CNTNAP5 CPLX1 DAB1 DNAH14 EDIL3 GPR149 GRIK2 GRIK3 KCNH7 KCNIP4 KCNMB2 NDST3 NEGR1 NMNAT3 PDE4D PLCL2 RGS7BP ZNF804A

Column: 12276_2024_1204_MOESM1_ESM.xlsx-Supplementary_Table_11-Unnamed_5
Genes (17): ARHGAP24 BMPR1B CRB1 CTNNA1 DPYSL3 FGFR3 KCNH8 KIAA0319L NAALADL2 NFIA PARD3B PDLIM5 PRDM16 PSD2 RFTN2 SNED1 ZBTB20

Column: 12276_2024_1204_MOESM1_ESM.xlsx-Supplementary_Table_11-Unnamed_6
Genes (23): ABLIM2 AFF3 AGBL4 CACNA1D CACNA1E CCSER1 CNTNAP5 DAB1 GRIK2 HOMER1 KCNIP4 KCNMB2 LRRC7 MYRIP NDST3 NEGR1 PDE1A PEX5L PHACTR1 ROBO1 SCN2A SLC35F3 SLC8A1

Column: 12276_2024_1204_MOESM1_ESM.xlsx-Supplementary_Table_11-Unnamed_7
Genes (25): ANK2 ARHGAP26 ATXN1 CACNA2D3 CACNB4 CDH10 CHL1 CNTN3 CTNND2 DNM3 EML6 EPB41L2 EPHA6 ITPR1 LIMCH1 MAGI1 PRKCE PTPRG RASAL2 SPARCL1 SYNE1 TENM2 THRB TNR ZSWIM6

Column: 12276_2024_1204_MOESM1_ESM.xlsx-Supplementary_Table_11-Unnamed_8
Genes (28): ACOT11 ADGRA3 AHCYL1 ARHGAP24 ARHGEF26 BAZ2B BCL6 CACHD1 CD38 CRB1 DNAH7 DST ECHDC2 GLUL LPP LRIG1 NHSL1 NPL OSBPL11 PALLD PDE7B PPP2R2B PSD2 RANBP3L SFXN5 SHROOM3 SLC4A4 SLC7A11

Column: 12276_2024_1204_MOESM1_ESM.xlsx-Supplementary_Table_11-Unnamed_9
Genes (33): ACSL6 ADCY2 ALCAM ANK2 ARAP2 ARHGAP26 BMP2K CACNA2D3 CARMIL1 CHL1 CTNND2 DGKG DNM3 DRC11 FUT9 IGSF11 INTU LIMCH1 MAGI1 MAP3K5 MAST4 MED12L MTHFD1L PLEKHG1 PTPRG RBMS3 SCD5 SGCD SORCS2 SYNE1 TENM2 WLS ZSWIM6
